Paper: PMC9659360 (part 1 of 3)
Source: Rummagene, which extracts columns of genes from supplementary tables. Genes are given as human symbols even where the study used another organism, and not in the table's order.

Column: mmc2.xlsx-Table_S2-Supplementary_Table_2_Human-SARs_Interactome_based_on_literature
Caption: Supplementary data 2
Genes (21): ACE2, ANPEP, CTSA, CTSB, CTSC, CTSD, CTSE, CTSF, CTSG, CTSH, CTSK, CTSL, CTSO, CTSS, CTSV, CTSW, CTSZ, DPP4, ST3GAL4, ST6GAL1, TMPRSS2

Column: mmc2.xlsx-Table_S2-Unnamed_2
Caption: Supplementary data 2
Genes (5): ACE2, DPP10, DPP4, DPP6, FAP

Column: mmc2.xlsx-Table_S3-Unnamed_1
Caption: Supplementary data 2
Genes (12): ACE, APP, ARHGEF11, FAU, HBG1, LYN, MAP3K1, NPM1, PPP2R1A, RB1, STAT1, YWHAG

Column: mmc2.xlsx-Table_S3-Unnamed_2
Caption: Supplementary data 2
Genes (14): BRD4, FAU, HSP90AA1, NPM1, RBCK1, RBL1, SMARCA4, SRC, STAT1, TPM4, VCP, YWHAB, YWHAE, YWHAG

Column: mmc2.xlsx-Table_S3-Unnamed_3
Caption: Supplementary data 2
Genes (15): CSNK2A1, H4C1, HSPA5, ITGA4, PFAS, RBCK1, RBL2, SIGLEC15, SRC, STAT1, STAT3, TLN2, UBC, YWHAB, YWHAE

Column: mmc2.xlsx-Table_S3-Unnamed_4
Caption: Supplementary data 2
Genes (15): APC, H3-3A, HSPA5, HSPA8, MSN, RBL2, SQSTM1, STAT1, STAT3, TLN2, UBB, UBC, VARS1, YWHAE, YWHAQ

Column: mmc2.xlsx-Table_S3-Unnamed_5
Caption: Supplementary data 2
Genes (16): ARRB2, ATM, CDK2, FN1, LILRB1, MSN, PDE4D, PTPN3, RBCK1, SQSTM1, STAT1, STAT3, TPM3, UBB, VARS1, YWHAB

Column: mmc2.xlsx-Table_S3-Unnamed_6
Caption: Supplementary data 2
Genes (16): BRCA1, CHRNB1, ESR1, FN1, ISG15, ITGA4, LILRB1, MSN, PTPN4, SFN, STAT1, STAT3, TARS1, TLN2, UBC, YWHAB

Column: mmc2.xlsx-Table_S3-Unnamed_7
Caption: Supplementary data 2
Genes (14): APP, BRCA1, CALM1, CTNNB1, FN1, GRB2, ISG15, LSAMP, RAD23B, STAT3, UBB, UBC, YWHAB, YWHAZ

Column: mmc2.xlsx-Table_S3-Unnamed_8
Caption: Supplementary data 2
Genes (14): APP, BAG3, BRCA1, ISG15, LILRB2, RAD23B, RB1, RNF2, SIRT1, STAT3, STMN4, TUBB4B, UBC, YWHAZ

Column: mmc2.xlsx-Table_S3-Unnamed_9
Caption: Supplementary data 2
Genes (15): EPB41, ESR1, HSPA4, ISG15, PPP2R1A, RAD23B, RB1, RNF2, SUMO2, TRIB3, TUBA4A, UBB, VCAM1, YWHAH, YWHAZ

Column: mmc2.xlsx-Table_S3-Unnamed_10
Caption: Supplementary data 2
Genes (12): CD200R1, CD8A, EPB41, FRMPD4, GRB2, HSPA4, ISG15, RB1, TUBA8, UBC, YWHAQ, YWHAZ

Column: mmc2.xlsx-Table_S3-Unnamed_11
Caption: Supplementary data 2
Genes (13): ARHGEF4, CD4, CDK2, ELAVL1, EPB41, ESR1, FRMPD4, SMARCA4, SPTB, SRPK2, UBB, UBC, ZFAND4

Column: mmc2.xlsx-Table_S3-Unnamed_12
Caption: Supplementary data 2
Genes (13): ATM, BAG3, CD7, DIAPH1, EP300, EZR, FRMPD4, H4C1, UBB, UBXN2A, YWHAQ, YWHAZ, ZFAND4

Column: mmc2.xlsx-Table_S3-Unnamed_13
Caption: Supplementary data 2
Genes (12): ABI1, ARHGEF4, CALM1, EP300, FMNL1, FRMPD3, GRB2, RPL13, SFN, TK1, UBC, YWHAQ

Column: mmc2.xlsx-Table_S3-Unnamed_14
Caption: Supplementary data 2
Genes (13): APP, ARHGEF4, ATM, CD8A, CDK2, CRK, FRMPD3, GRB2, NBR1, SFN, SNX31, TRIB3, UBB

Column: mmc2.xlsx-Table_S3-Unnamed_15
Caption: Supplementary data 2
Genes (13): ABL1, ARHGEF4, ATM, B2M, BAIAP2L1, GRB2, MXRA8, PDCD1, PSMD4, SFN, SNX31, YWHAG, YWHAQ

Column: mmc2.xlsx-Table_S3-Unnamed_16
Caption: Supplementary data 2
Genes (12): ATM, BAIAP2L1, GRB2, PDCD1, SAP18, SFN, SQSTM1, SRC, STX6, VSTM2B, YWHAE, YWHAH

Column: mmc2.xlsx-Table_S3-Unnamed_17
Caption: Supplementary data 2
Genes (12): B2M, CD244, DAAM1, FYN, GSK3B, PABPC1, PLEC, PSMD4, USP48, VARS1, VSTM2B, YWHAH

Column: mmc2.xlsx-Table_S3-Unnamed_18
Caption: Supplementary data 2
Genes (10): B2M, CD244, EVL, EZR, GABARAPL2, GRB2, IGSF8, USP48, YWHAB, YWHAE

Column: mmc2.xlsx-Table_S3-Unnamed_19
Caption: Supplementary data 2
Genes (9): APP, ASPSCR1, CHRNB1, EZR, GABARAPL2, IGSF8, PXN, YWHAB, YWHAH

Column: mmc2.xlsx-Table_S3-Unnamed_20
Caption: Supplementary data 2
Genes (8): APP, CTNNB1, DYNC1H1, FRMD4B, IGSF9, NCK1, PTK2, YWHAG

Column: mmc2.xlsx-Table_S3-Unnamed_21
Caption: Supplementary data 2
Genes (8): BCAR1, BRCA1, HBD, IGSF9, ISG15, NPLOC4, SRC, YWHAG

Column: mmc2.xlsx-Table_S3-Unnamed_22
Caption: Supplementary data 2
Genes (9): BRCA1, ESR1, FERMT2, FRMD1, MIPEP, PFAS, RCOR1, TUBA1A, YWHAG

Column: mmc2.xlsx-Table_S3-Unnamed_23
Caption: Supplementary data 2
Genes (9): APP, FRMD1, FRMD3, KALRN, KIR3DS1, MIPEP, PRKCZ, TUBA3C, YWHAE

Column: mmc2.xlsx-Table_S3-Unnamed_24
Caption: Supplementary data 2
Genes (8): FRMD3, GRB2, ING5, NPLOC4, SPTBN5, TUBA1C, YWHAB, YWHAE

Column: mmc2.xlsx-Table_S3-Unnamed_25
Caption: Supplementary data 2
Genes (9): BAIAP2L1, EP300, EZR, FRMD5, IGSF3, PTK2, SRC, VARS1, YWHAB

Column: mmc2.xlsx-Table_S3-Unnamed_26
Caption: Supplementary data 2
Genes (9): BRCA1, FERMT2, FERMT3, HBM, IGSF3, MACF1, NPLOC4, YWHAB, YWHAQ

Column: mmc2.xlsx-Table_S3-Unnamed_27
Caption: Supplementary data 2
Genes (9): ARRB2, BRCA1, FERMT2, FRMD6, RCOR1, RPL13, SFN, TARS1, UBC

Column: mmc2.xlsx-Table_S3-Unnamed_28
Caption: Supplementary data 2
Genes (9): B2M, BAG3, BRCA1, CTNNB1, ELAVL1, FRMD7, MACF1, PRKCZ, TARS1

Column: mmc2.xlsx-Table_S3-Unnamed_29
Caption: Supplementary data 2
Genes (9): CUL1, ELAVL1, FASLG, FRMD8, HGS, THY1, UBB, VARS1, YWHAH

Column: mmc2.xlsx-Table_S3-Unnamed_30
Caption: Supplementary data 2
Genes (8): ARRB2, EP300, EPB41L5, FRMD6, GRB2, THY1, TREM2, UBC

Column: mmc2.xlsx-Table_S3-Unnamed_31
Caption: Supplementary data 2
Genes (8): BAG3, BRCA1, EZR, FRMD7, HAPLN2, NUB1, TREM2, YWHAQ

Column: mmc2.xlsx-Table_S3-Unnamed_32
Caption: Supplementary data 2
Genes (8): EPB41L1, FERMT3, FRMD8, HAPLN2, HBQ1, NEDD9, PSMD4, SIRPB2

Column: mmc2.xlsx-Table_S3-Unnamed_33
Caption: Supplementary data 2
Genes (8): CD8A, ELAVL1, EPB41L2, MACF1, SFN, SIRPB2, VPREB3, YWHAQ

Column: mmc2.xlsx-Table_S3-Unnamed_34
Caption: Supplementary data 2
Genes (9): B2M, EPB41L3, GRB2, PSMD4, TUBA1A, UBD, UBFD1, VCP, VPREB3

Column: mmc2.xlsx-Table_S3-Unnamed_35
Caption: Supplementary data 2
Genes (9): BAIAP2L1, EPB41L5, EZR, PSMD4, RCC1, SFN, SPTBN1, UBFD1, YWHAQ

Column: mmc2.xlsx-Table_S3-Unnamed_36
Caption: Supplementary data 2
Genes (9): EPB41L5, FERMT3, MPZL1, NUB1, SFN, SPTA1, WASF1, YWHAH, YWHAQ

Column: mmc2.xlsx-Table_S3-Unnamed_37
Caption: Supplementary data 2
Genes (8): B2M, BAG6, CTLA4, MPZL1, NUB1, UBC, UBL4B, VCP

Column: mmc2.xlsx-Table_S3-Unnamed_38
Caption: Supplementary data 2
Genes (8): B2M, BAG3, BAG6, CTLA4, EPB41L1, LYN, VARS1, YWHAH

Column: mmc2.xlsx-Table_S3-Unnamed_39
Caption: Supplementary data 2
Genes (7): B2M, EPB41L1, H3-3A, SCN3B, UBB, UBC, UBFD1

Column: mmc2.xlsx-Table_S3-Unnamed_40
Caption: Supplementary data 2
Genes (7): EPB41L5, ERBB2, SCN3B, TMUB2, UBB, UBC, YWHAH

Column: mmc2.xlsx-Table_S3-Unnamed_41
Caption: Supplementary data 2
Genes (7): EP300, EPB41L2, ICOS, LILRB1, NUB1, UBB, YWHAH

Column: mmc2.xlsx-Table_S3-Unnamed_42
Caption: Supplementary data 2
Genes (7): BAG6, CAPN2, EPB41L2, EPB41L3, FN1, ICOS, MPZL3

Column: mmc2.xlsx-Table_S3-Unnamed_43
Caption: Supplementary data 2
Genes (6): EPB41L1, EPB41L3, MPZL3, STX3, TMUB1, UBD

Column: mmc2.xlsx-Table_S3-Unnamed_44
Caption: Supplementary data 2
Genes (6): BRAF, NFATC2IP, SPTAN1, STAT1, UBC, UBD

Column: mmc2.xlsx-Table_S3-Unnamed_45
Caption: Supplementary data 2
Genes (7): BAG3, GMIP, NFATC2IP, SPTBN1, STAT1, STAT3, UBL4B

Column: mmc2.xlsx-Table_S3-Unnamed_46
Caption: Supplementary data 2
Genes (6): ARHGEF4, ESR1, LYN, STAT3, UBB, UBL4B

Column: mmc2.xlsx-Table_S3-Unnamed_47
Caption: Supplementary data 2
Genes (6): ATM, EPB41L3, ESR1, HSPA5, LYN, YWHAZ

Column: mmc2.xlsx-Table_S3-Unnamed_48
Caption: Supplementary data 2
Genes (6): ACE2, HSPA5, MSN, PABPC1, UBD, YWHAZ

Column: mmc2.xlsx-Table_S3-Unnamed_49
Caption: Supplementary data 2
Genes (6): ACE2, CD8B, MSN, NFATC2IP, SDE2, TMUB2

Column: mmc2.xlsx-Table_S3-Unnamed_50
Caption: Supplementary data 2
Genes (6): CD8A, CD8B, FN1, SFN, TMUB2, UBXN1

Column: mmc2.xlsx-Table_S3-Unnamed_51
Caption: Supplementary data 2
Genes (6): CD8A, FN1, GRB2, SPTBN5, TMUB1, UBL4B

Column: mmc2.xlsx-Table_S3-Unnamed_52
Caption: Supplementary data 2
Genes (6): BRCA1, GRB2, PAICS, RAD23B, SCN2B, TMUB1

Column: mmc2.xlsx-Table_S3-Unnamed_53
Caption: Supplementary data 2
Genes (6): EZR, HSPA4, ITGA4, NEDD9, RAD23B, SCN2B

Column: mmc2.xlsx-Table_S3-Unnamed_54
Caption: Supplementary data 2
Genes (6): BRAF, EZR, HSPA4, MSN, NEDD8, SRC

Column: mmc2.xlsx-Table_S3-Unnamed_55
Caption: Supplementary data 2
Genes (6): BRAF, FLT1, RAD23A, SPTA1, SRC, TMUB2

Column: mmc2.xlsx-Table_S3-Unnamed_56
Caption: Supplementary data 2
Genes (6): ATXN3, FLT1, LILRB1, PFAS, PTPN14, RAD23A

Column: mmc2.xlsx-Table_S3-Unnamed_57
Caption: Supplementary data 2
Genes (6): FN1, KIR3DS1, PFAS, PTPN14, SNX1, SPTB

Column: mmc2.xlsx-Table_S3-Unnamed_58
Caption: Supplementary data 2
Genes (6): KIR3DS1, NCAN, RBL1, SPTB, TMUB1, UIMC1

Column: mmc2.xlsx-Table_S3-Unnamed_59
Caption: Supplementary data 2
Genes (6): EPS15, NCAN, RAD23B, RBL1, RBL2, TTN

Column: mmc2.xlsx-Table_S3-Unnamed_60
Caption: Supplementary data 2
Genes (6): BRAF, CD79B, RBL2, RPS27A, TTN, UBQLNL

Column: mmc2.xlsx-Table_S3-Unnamed_61
Caption: Supplementary data 2
Genes (6): BAG3, CD79B, NF2, RAD23A, SPTBN1, UBQLNL

Column: mmc2.xlsx-Table_S3-Unnamed_62
Caption: Supplementary data 2
Genes (6): BAG3, EP300, NF2, PTPN14, SDE2, SPTBN2

Column: mmc2.xlsx-Table_S3-Unnamed_63
Caption: Supplementary data 2
Genes (6): BCAR1, EP300, RBL1, SDE2, SIRPA, UBXN6

Column: mmc2.xlsx-Table_S3-Unnamed_64
Caption: Supplementary data 2
Genes (5): BCAR1, RBL2, SIRPA, SPTBN5, STAT1

Column: mmc2.xlsx-Table_S3-Unnamed_65
Caption: Supplementary data 2
Genes (5): CSNK2A1, GPA33, PTPN21, SPTBN5, UBQLNL

Column: mmc2.xlsx-Table_S3-Unnamed_66
Caption: Supplementary data 2
Genes (6): ARHGEF4, GPA33, NEDD8, PTPN21, STAT3, VSIG4

Column: mmc2.xlsx-Table_S3-Unnamed_67
Caption: Supplementary data 2
Genes (5): NEDD8, NF2, SFN, SPTA1, VSIG4

Column: mmc2.xlsx-Table_S3-Unnamed_68
Caption: Supplementary data 2
Genes (6): MYH9, SFN, SHARPIN, SIRPD, SPTA1, XIAP

Column: mmc2.xlsx-Table_S3-Unnamed_69
Caption: Supplementary data 2
Genes (6): ATM, DDI2, NBR1, NPTN, SHARPIN, SIRPD

Column: mmc2.xlsx-Table_S3-Unnamed_70
Caption: Supplementary data 2
Genes (6): CD200R1L, DDI1, DDI2, NPTN, SDE2, SF3A1

Column: mmc2.xlsx-Table_S3-Unnamed_71
Caption: Supplementary data 2
Genes (6): CD200R1L, DDI1, DYNC1H1, TK1, UBXN1, VSTM4

Column: mmc2.xlsx-Table_S3-Unnamed_72
Caption: Supplementary data 2
Genes (5): ANKUB1, PFAS, TK1, VSTM4, YWHAG

Column: mmc2.xlsx-Table_S3-Unnamed_82
Caption: Supplementary data 2
Genes (5): DDI2, EP300, SF3A1, USP15, WRN

Column: mmc2.xlsx-Table_S3-Unnamed_83
Caption: Supplementary data 2
Genes (5): EP300, PFAS, USP15, XPO6, YWHAQ

Column: mmc2.xlsx-Table_S3-Unnamed_84
Caption: Supplementary data 2
Genes (5): DDI1, FAF1, PFAS, UBTD2, XPO6

Column: mmc2.xlsx-Table_S3-Unnamed_85
Caption: Supplementary data 2
Genes (5): DMD, EPS15, FAF1, UBTD2, USP11

Column: mmc2.xlsx-Table_S3-Unnamed_92
Caption: Supplementary data 2
Genes (5): HBE1, ING4, TPM4, UBL5, YWHAZ

Column: mmc2.xlsx-Table_S3-Unnamed_93
Caption: Supplementary data 2
Genes (5): EPB41L4A, ING4, NBR1, TPM3, TPM4

Column: mmc2.xlsx-Table_S3-Unnamed_94
Caption: Supplementary data 2
Genes (5): EPB41L4A, SUMO2, TPM3, UBA52, VCAM1

Column: mmc2.xlsx-Table_S3-Unnamed_95
Caption: Supplementary data 2
Genes (5): GRIN1, IQUB, SF3A1, SUMO2, VCAM1

Column: mmc2.xlsx-Table_S3-Unnamed_96
Caption: Supplementary data 2
Genes (5): ABI1, EP300, GRIN1, IQUB, USP15

Column: mmc2.xlsx-Table_S3-Unnamed_97
Caption: Supplementary data 2
Genes (5): ABI1, EP300, FAU, SRC, XPO6

Column: mmc2.xlsx-Table_S3-Unnamed_98
Caption: Supplementary data 2
Genes (5): FAF1, FAU, SUMO3, UBE2K, XPO6

Column: mmc2.xlsx-Table_S3-Unnamed_99
Caption: Supplementary data 2
Genes (5): SQSTM1, SUMO3, UBE2K, UBQLN2, USP11

Column: mmc2.xlsx-Table_S3-Unnamed_100
Caption: Supplementary data 2
Genes (5): PTPN3, SQSTM1, UBQLN2, UBTD2, UHRF2

Column: mmc2.xlsx-Table_S3-Unnamed_101
Caption: Supplementary data 2
Genes (5): PTPN3, PTPN4, UBQLN1, UBTD2, UHRF1

Column: mmc2.xlsx-Table_S3-Unnamed_102
Caption: Supplementary data 2
Genes (5): HERPUD1, PTPN4, TRIM28, UBQLN1, ZFAND4

Column: mmc2.xlsx-Table_S3-Unnamed_103
Caption: Supplementary data 2
Genes (5): FYN, OASL, TRIM28, UBE2D3, ZFAND4

Column: mmc2.xlsx-Table_S3-Unnamed_104
Caption: Supplementary data 2
Genes (5): FYN, HERPUD2, UBE2D3, UBQLN4, UBXN2A

Column: mmc2.xlsx-Table_S3-Unnamed_105
Caption: Supplementary data 2
Genes (5): NCK1, UBE2D1, UBL5, UBQLN4, UBXN2A

Column: mmc2.xlsx-Table_S3-Unnamed_106
Caption: Supplementary data 2
Genes (5): EPB41L4A, NCK1, UBE2D1, UBE2D2, UBTD1

Column: mmc2.xlsx-Table_S3-Unnamed_107
Caption: Supplementary data 2
Genes (5): ASAP2, SUMO2, UBE2D2, UBQLN3, UBTD1

Column: mmc2.xlsx-Table_S3-Unnamed_108
Caption: Supplementary data 2
Genes (5): ASAP2, EGFR, JAK2, SUMO1, UBQLN3

Column: mmc2.xlsx-Table_S4-Supplementary_Table_4_Human-SARS-CoV-2_Interactome_based_on_affinity_purification_mass_spectrometry_assay_Gordon_et_al_2020
Caption: Supplementary data 2
Genes (332): AAR2, AASS, AATF, ABCC1, ACAD9, ACADM, ACSL3, ADAM9, ADAMTS1, AGPS, AKAP8, AKAP8L, AKAP9, ALG11, ALG5, ALG8, ANO6, AP2A2, AP2M1, AP3B1, ARF6, ARL6IP6, ATE1, ATP13A3, ATP1B1, ATP5MG, ATP6AP1, ATP6V1A, BAG5, BCKDK, BCS1L, BRD2, BRD4, BZW2, C1orf50, CCDC86, CDK5RAP2, CENPF, CEP112, CEP135, CEP250, CEP350, CEP43, CEP68, CHMP2A, CHPF, CHPF2, CISD3, CIT, CLCC1, CLIP4, CNTRL, COL6A1, COLGALT1, COMT, COQ8B, CRTC3, CSDE1, CSNK2A2, CSNK2B, CUL2, CWC27, CYB5B, CYB5R3, DCAF7, DCAKD, DCTPP1, DDX10, DDX21, DNAJC11, DNAJC19, DNMT1, DPH5, DPY19L1, ECSIT, EDEM3, EIF4E2, EIF4H, ELOB, ELOC, EMC1, ERC1, ERGIC1, ERLEC1, ERMP1, ERO1B, ERP44, ETFA, EXOSC2, EXOSC3, EXOSC5, EXOSC8, F2RL1, FAM162A, FAM8A1, FAR2, FASTKD5, FBLN5, FBN1, FBN2, FBXL12, FKBP10, FKBP15, FKBP7, FOXRED2, FYCO1, G3BP1, G3BP2, GCC1, GCC2, GDF15, GFER, GGCX, GGH, GHITM, GIGYF2, GLA, GNB1, GNG5, GOLGA2, GOLGA3, GOLGA7, GOLGB1, GORASP1, GPAA1, GPX1, GRIPAP1, GRPEL1, GTF2F2, HDAC2, HEATR3, HECTD1, HMOX1, HOOK1, HS2ST1, HS6ST2, HSBP1, HYOU1, IDE, IL17RA, IMPDH2, INHBE, INTS4, ITGB1, JAKMIP1, LARP1, LARP4B, LARP7, LMAN2, LOX, MAP7D1, MARK1, MARK2, MARK3, MAT2B, MDN1, MEPCE, MFGE8, MIB1, MIPOL1, MOGS, MOV10, MPHOSPH10, MRPS2, MRPS25, MRPS27, MRPS5, MTARC1, MTCH1, MYCBP2, NARS2, NAT14, NDFIP2, NDUFAF1, NDUFAF2, NDUFB9, NEK9, NEU1, NGDN, NGLY1, NHERF1, NIN, NINL, NLRX1, NOL10, NPC2, NPTX1, NSD2, NUP210, NUP214, NUP54, NUP58, NUP62, NUP88, NUP98, NUTF2, OS9, PABPC1, PABPC4, PCNT, PCSK6, PDE4DIP, PDZD11, PIGO, PIGS, PITRM1, PKP2, PLAT, PLD3, PLEKHA5, PLEKHF2, PLOD2, PMPCA, PMPCB, POFUT1, POGLUT2, POGLUT3, POLA1, POLA2, POR, PPIL3, PPT1, PRIM1, PRIM2, PRKACA, PRKAR2A, PRKAR2B, PRRC2B, PSMD8, PTBP2, PTGES2, PUSL1, PVR, QSOX2, RAB10, RAB14, RAB18, RAB1A, RAB2A, RAB5C, RAB7A, RAB8A, RAE1, RALA, RAP1GDS1, RBM28, RBM41, RBX1, RDX, REEP5, REEP6, RETREG3, RHOA, RIPK1, RNF41, RPL36, RRP9, RTN4, SAAL1, SBNO1, SCAP, SCARB1, SCCPDH, SDF2, SELENOS, SEPSECS, SIGMAR1, SIL1, SIRT5, SLC25A21, SLC27A2, SLC30A6, SLC30A7, SLC30A9, SLC44A2, SLU7, SMOC1, SNIP1, SPART, SRP19, SRP54, SRP72, STC2, STOM, STOML2, SUN2, TAPT1, TARS2, TBCA, TBK1, TBKBP1, TCF12, THTPA, TIMM10, TIMM10B, TIMM29, TIMM8B, TIMM9, TLE1, TLE3, TLE5, TM2D3, TMED5, TMEM39B, TMEM97, TOMM70, TOR1A, TOR1AIP1, TRIM59, TRMT1, TSLIG3A, TUBGCP2, TUBGCP3, TYSND1, UBAP2, UBAP2L, UBXN8, UGGT2, UPF1, USP13, USP54, VPS11, VPS39, WASHC4, WFS1, YIF1A, ZC3H18, ZC3H7A, ZDHHC5, ZNF318, ZNF503, ZYG11B

Column: mmc2.xlsx-Table_S5-Unnamed_2
Caption: Supplementary data 2
Genes (46): ACSL3, AKAP8, AKAP9, BRD4, CENPF, CEP43, CHPF2, CNTRL, CRTC3, CSDE1, CSNK2B, DDX10, DNMT1, ELOC, ERC1, FBN2, G3BP1, GIGYF2, GNB1, GORASP1, HDAC2, HECTD1, LARP4B, MARK2, MARK3, MOV10, MYCBP2, NDUFB9, NHERF1, NIN, NSD2, NUP214, NUP98, PABPC1, PCSK6, PDE4DIP, PRKACA, RAP1GDS1, RHOA, RIPK1, SPART, TBK1, TCF12, TLE1, TYSND1, USP13

Column: mmc2.xlsx-Table_S8-Supplementary_Table_8_Differentially_expressed_genes_in_A549_and_Calu-3_infected_cells_compared_to_mock_controls_Log2FC_1_FDR_0_05
Caption: Supplementary data 2
Genes (1660): A1CF, AARS2, ABCA1, ABCA10, ABCA12, ABCA5, ABCB9, ABCG1, ABI3BP, ABLIM3, ACAD11, ACAP3, ACAT2, ACHE, ACOT11, ACOX2, ACTN4, ACY1, ACY3, ADAM17, ADAM8, ADAMTS8, ADAT3, ADCK5, ADH6, ADI1, ADM2, ADORA2A, ADPRM, ADRA1D, ADTRP, AGAP2, AGBL2, AGR2, AGTPBP1, AHNAK, AHSA1, AIF1L, AKAP12, AKNA, AKR1B10, AKR1C1, AKR1C4, AKT3, ALDH16A1, ALDH1A3, ALDH1L2, ALDH3A1, ALDH4A1, ALG3, ALOX5AP, ALOXE3, ALYREF, AMACR, AMBP, AMDHD2, AMH, AMIGO3, AMPD3, AMY2B, ANAPC2, ANGPT1, ANGPTL4, ANK1, ANK2, ANKLE1, ANKRA2, ANKRD1, ANKRD22, ANKRD23, ANKRD24, ANKRD31, ANKRD34A, ANKRD39, ANKRD54, ANKRD7, ANKRD9, ANKS4B, ANO9, ANTKMT, ANTXR2, ANXA13, ANXA3, ANXA6, ANXA9, AOC3, AOX1, AP1M2, AP2S1, APBB2, APEX2, APLF, APOBEC3B, APOD, APOH, APOL1, APOL6, AQP3, AQP7, ARHGAP18, ARHGAP33, ARHGAP5, ARHGEF39, ARHGEF6, ARMC5, ARRB1, ARRDC3, ARRDC4, ARSG, ARX, ASB4, ASB9, ASF1B, ASNS, ASRGL1, ASS1, ATAD3A, ATAD3B, ATF3, ATP2A3, ATP6V0C, ATP6V0D1, ATP6V0E2, ATP6V1C2, AURKA, AURKAIP1, AURKB, AXIN2, AXL, AZIN1, AZU1, B3GNT5, B4GALNT2, B9D2, BAAT, BACH1, BACH2, BAG1, BAG3, BCAS1, BCAT1, BCL11B, BCL2A1, BCL2L12, BCO2, BEAN1, BEST1, BEX2, BEX4, BHLHE41, BIK, BIN1, BIRC3, BIRC5, BLTP3A, BMAL2, BMF, BMP4, BMP8A, BMPER, BNC2, BNIP3L, BOP1, BRAT1, BRI3BP, BRICD5, BRME1, BTBD19, BTBD8, BTF3L4, BTG1, C11orf86, C12orf60, C14orf93, C19orf47, C1QTNF1, C1QTNF6, C1R, C1S, C1orf116, C1orf159, C21orf58, C3, C6orf52, C6orf58, C9orf152, C9orf72, CA13, CA8, CABLES2, CACNA1G, CACTIN, CALR, CAMLG, CAMSAP3, CAPN10, CAPRIN2, CAPS2, CARD9, CARS1, CASKIN2, CASP4, CATSPER1, CBLN2, CBR1, CBS, CCBE1, CCDC102A, CCDC146, CCDC157, CCDC170, CCDC40, CCDC74A, CCL2, CCL20, CCL5, CCN1, CCN4, CCN5, CCNA2, CCNB1, CCNB1IP1, CCND3, CCNE2, CCNF, CCPG1, CCT6B, CD22, CD24, CD274, CD320, CD47, CD55, CD68, CD79A, CD8A, CDC20, CDC25A, CDC45, CDC6, CDCA3, CDCA5, CDCA7L, CDCP1, CDH11, CDH26, CDH3, CDH4, CDHR4, CDK7, CDKL2, CDKN1C, CDKN2C, CDS1, CDT1, CEACAM1, CEACAM6, CEBPD, CEBPG, CELSR2, CENPM, CENPO, CENPT, CENPW, CEP290, CFAP184, CFB, CFI, CGB7, CHAC1, CHAC2, CHAF1A, CHAF1B, CHDH, CHGA, CHRFAM7A, CHRNA10, CHRNA9, CHRNB1, CHRNB4, CHST1, CHST11, CHST13, CHTF18, CIC, CIDEC, CIMIP2C, CKB, CKMT1A, CKS2, CLDN1, CLDN12, CLDN16, CLDN2, CLDN4, CLDND2, CLEC11A, CLEC2B, CLEC2D, CLEC4E, CLGN, CLIC4, CLMP, CLSPN, CNIH3, CNN3, CNTNAP2, COL12A1, COL15A1, COL20A1, COL21A1, COL22A1, COL5A1, COL8A2, COLEC11, COMMD4, COMTD1, CORO1A, CORO2B, COX6B2, COXFA4L2, COXFA4L3, CPAMD8, CPEB1, CPLX2, CPM, CPQ, CPS1, CPSF1, CRABP2, CRB3, CREB5, CREBRF, CRELD2, CRIP3, CRMP1, CRTAC1, CRYAB, CRYM, CSF2, CSF2RA, CSF3, CSGALNACT2, CSTA, CTPS1, CTSO, CTSS, CTU1, CTXN1, CUX2, CX3CL1, CXCL1, CXCL2, CXCL3, CXCL5, CXXC1, CXXC5, CYB561D2, CYB5B, CYP1A1, CYP1B1, CYP39A1, CYP4F12, CYP4V2, CYS1, DAAM1, DACT1, DACT2, DAW1, DBF4B, DBI, DCTPP1, DDC, DDIT3, DDIT4, DDIT4L, DDX10, DDX39A, DDX54, DDX60, DDX60L, DEGS2, DGAT1, DGCR6, DGCR6L, DHCR24, DHCR7, DHFR, DHRS2, DHX30, DIO2, DISP2, DKK1, DLC1, DLG3, DLG4, DLL4, DMKN, DNA2, DNAAF3, DNAAF8, DNAH17, DNAH5, DNAJA1, DNAJB5, DNAJB9, DNMT1, DOHH, DOK3, DOK4, DORIP1, DPEP1, DPF1, DPH5, DPYD, DRAM1, DRAM2, DSC2, DSCAML1, DTL, DTYMK, DUOX2, DUS4L, DUSP1, DUSP5, DYNC2I2, DYNLT2, E2F1, E2F2, E2F7, E2F8, EBI3, EBP, ECE2, ECM2, EEA1, EFCAB12, EFCAB13, EFEMP1, EFNA1, EFNA5, EFNB3, EGFR, EHF, EHMT2, EID3, EIF1, EIF4E3, ELK4, ELMO1, ELMO3, ELN, ELOVL7, EMC10, EMC6, EME2, EMILIN1, EMILIN3, EML2, EMP2, ENDOG, ENHO, ENO3, ENTPD2, EPHB3, EPHB6, EPS8L3, ERAP1, ERCC6L, EREG, ERF, ERN1, ERRFI1, ESCO2, ESPL1, ETS1, ETS2, EXO1, EXOSC4, EXPH5, EZH2, F2R, F2RL1, F3, F7, FAAH2, FADS2, FAM111B, FAM131B, FAM171A2, FAM221A, FAM222A, FAM228B, FAM24B, FAM43B, FAM53B, FAM78A, FAM81A, FANCA, FASN, FAT4, FBF1, FBXL6, FBXO32, FBXW9, FCGBP, FDFT1, FDPS, FDXR, FEN1, FERMT3, FEZ1, FEZ2, FFAR4, FGD4, FGD6, FGF2, FGFBP1, FGFR2, FGFR3, FGFR4, FHIT, FHL1, FILIP1L, FLNB, FLT3LG, FNDC3B, FNTB, FOSB, FOSL1, FOXA1, FOXL1, FOXM1, FOXN4, FOXO1, FOXRED1, FOXS1, FRMD6, FSTL1, FUT1, FYN, FZD9, G6PD, GAB3, GABRQ, GAD1, GADD45A, GADD45B, GADD45GIP1, GALK1, GALM, GALNT12, GALNT4, GAS2L1, GATA6, GBP1, GBP2, GBP3, GBP4, GBX2, GCAT, GCNT4, GCSH, GDF11, GDPD1, GEMIN4, GFPT1, GFPT2, GINS1, GINS2, GINS4, GIPR, GJA1, GJD3, GK, GLA, GLDC, GLIPR1, GLYCTK, GMNN, GMPPB, GNB1L, GOLGA8B, GOLGA8T, GOLT1A, GPAA1, GPC6, GPHRB, GPR160, GPR162, GPR179, GPRIN2, GPS1, GPT2, GPX2, GRB10, GREM1, GRIK2, GRIN2C, GRIP2, GRWD1, GSC, GSTO2, GTF2IRD2, GTF2IRD2B, GTPBP10, GTSE1, GUK1, H1-0, H2AC11, H2AC13, H2AC17, H2AC20, H2AX, H2BC11, H2BC12, H3C10, HABP2, HAUS5, HBEGF, HCFC1, HEG1, HES6, HES7, HEXIM1, HFM1, HGD, HGFAC, HHIP, HIVEP1, HJURP, HK2, HLA-B, HLA-DMA, HLA-DMB, HMGA2, HMGCLL1, HMGCS1, HNF1A, HNF4A, HNRNPA2B1, HNRNPAB, HNRNPL, HOMER2, HORMAD1, HOXB13, HOXB6, HOXB9, HOXD10, HPDL, HRH1, HS6ST1, HSD11B1, HSD17B1, HSF2BP, HSP90AA1, HSPA13, HSPA1A, HSPA1B, HSPA8, HSPB1, HSPB6, HSPBAP1, HSPBP1, HTR2B, HYAL2, ICA1, ICAM1, ID3, IDI1, IER3, IER5L, IFFO1, IFFO2, IFI16, IFIH1, IFIT1, IFNGR1, IFRD1, IFT122, IGF2BP2, IGFBP1, IGFBPL1, IGFL1, IGFLR1, IGFN1, IGIP, IGSF10, IL11, IL11RA, IL15, IL15RA, IL17RB, IL17RD, IL18, IL1A, IL1B, IL1R2, IL1RAP, IL20RB, IL23A, IL31RA, IL32, IL3RA, IL6, IMP3, INCENP, INF2, INHBA, INHBB, INHBE, INSL4, INTS5, IRAK2, IRF2BP1, ISOC2, ITGA11, ITGA2, ITGA3, ITGA4, ITGA5, ITGAL, ITGAV, ITGAX, ITGB2, ITGB3, IZUMO4, JAK3, JMJD8, JMY, JUN, JUND, KANK2, KATNB1, KBTBD8, KCNC3, KCNF1, KCNH1, KCNJ16, KCNK5, KCNQ1, KCNQ3, KCNT2, KCTD16, KCTD17, KCTD19, KDM5B, KDSR, KHK, KIAA0319, KIAA1549L, KIAA1614, KIF12, KIF18B, KIF1A, KIF20A, KIF21B, KIF22, KIF24, KIF26A, KIF5C, KIFC1, KIRREL2, KLB, KLC3, KLF11, KLF2, KLF6, KLF7, KLF9, KLHDC1, KLHDC7A, KLHL13, KLHL17, KLHL24, KLHL25, KLHL5, KLK10, KPNA2, KRT15, KRT18, KRT34, KRT4, KRT8, L1CAM, L3MBTL4, LACC1, LAG3, LAGE3, LAMA4, LAMB3, LAMC2, LAMP3, LAT2, LBP, LCA5L, LCE3D, LCP1, LDAF1, LETMD1, LHX2, LIAT1, LIG1, LIMCH1, LIPE, LIPT1, LLGL2, LMNA, LMNB1, LMNB2, LONRF1, LOX, LOXL2, LPXN, LRIG1, LRP1, LRP3, LRRC14, LRRC26, LRRC32, LRRC36, LRRC45, LRRC56, LRRC8C, LSP1, LSS, LST1, LTB, LTBP2, LY6E, LYNX1, LYPLAL1, LYRM9, LYST, MAD1L1, MAF, MAFF, MAGI2, MAGIX, MALL, MAN2A1, MAP1A, MAP1B, MAP1LC3B, MAP2, MAP2K6, MAP3K11, MAPK13, MARCHF10, MARCHF3, MARCHF4, MATCAP1, MBD3, MBLAC1, MBNL2, MBP, MCAT, MCF2L, MCM10, MCM2, MCM3, MCM4, MCM5, MCM6, MCM7, MCTP1, MDGA1, MED25, MEIOB, METRN, METRNL, MGAM, MGAT5B, MIF, MKI67, MLF2, MLNR, MMP1, MMP10, MMP25, MMP9, MNMIP1, MNS1, MOB1B, MOSPD1, MOXD1, MPP2, MPV17L2, MRAP2, MROH6, MRPL4, MRPS12, MSRB1, MT1X, MT2A, MTHFD2, MTHFS, MTUS1, MUC13, MUC5B, MVD, MVK, MXD1, MXD3, MXD4, MXI1, MYBL2, MYH14, MYO18A, MYO1A, MYPN, MYZAP, N4BP2, N4BP2L1, N4BP3, NABP1, NACAD, NACC1, NALCN, NAP1L1, NAV3, NBEAL2, NCALD, NCAPD2, NCAPD3, NCAPG, NCAPH, NCF2, NCLN, NCOA7, NDOR1, NDRG1, NDUFAF3, NDUFB7, NDUFS7, NEB, NEBL, NECAB2, NEDD4, NES, NEURL1B, NFASC, NFE2L3, NFIL3, NGEF, NGFR, NHERF1, NHERF4, NHP2, NIBAN1, NICOL1, NINJ2, NIPAL1, NIPAL4, NKX2-8, NKX3-1, NKX3-2, NLRP1, NME2, NMRK1, NOC2L, NOC4L, NOL12, NOS1, NOSIP, NOTCH4, NOVA2, NOXRED1, NPHP3, NPHS1, NPR1, NPTX1, NPY1R, NPY2R, NR1D2, NR1H4, NR2F1, NR2F6, NR4A1, NR4A2, NR4A3, NRGN, NRIP3, NSDHL, NSUN7, NT5DC2, NT5E, NTHL1, NTMT1, NTN4, NTRK3, NTS, NUBP2, NUDC, NUDT1, NUDT16L1, NUDT3, NUPR1, OAS1, OCLN, OGFRL1, OGT, OIP5, OLFML2B, OLFML3, OLR1, OPTN, ORC1, OSBPL6, OSMR, OSR2, OVCA2, OXTR, P4HA1, PABPC3, PACSIN1, PAG1, PALM2AKAP2, PAM, PAPPA, PAQR4, PAQR8, PARD6G, PARP11, PARP8, PASK, PAX2, PCDH1, PCDH9, PCDHA3, PCDHAC2, PCDHB5, PCDHGC3, PCK2, PCNA, PCSK1N, PCSK9, PCYT2, PDE10A, PDE2A, PDE3A, PDE5A, PDE9A, PDF, PDGFA, PDGFB, PDGFC, PDK1, PDK2, PDP1, PDXP, PDZK1, PDZK1IP1, PEAR1, PEG10, PELI2, PFN1, PGAM1, PGP, PHB1, PHF11, PHF19, PHF21B, PHGDH, PHLDA1, PHLDB1, PHLDB2, PHLPP1, PHOSPHO1, PHOSPHO2, PHRF1, PHYHIPL, PI3, PID1, PIERCE1, PIF1, PIGQ, PIK3R3, PIN1, PIP5K1C, PITPNC1, PITX2, PIWIL2, PKDCC, PKM, PKMYT1, PKN3, PLA2G4C, PLAC1, PLAG1, PLAU, PLAUR, PLCD4, PLCXD3, PLD1, PLEK2, PLEKHF1, PLEKHG1, PLIN2, PLK1, PLOD2, PLTP, PLXNA3, PLXND1, PMAIP1, PODXL, PODXL2, POLA2, POLD1, POLE, POLI, POLR2E, POLR2F, POLR2L, POLR3K, POP5, POP7, POR, POU2F2, PPEF1, PPFIA3, PPFIBP1, PPIL6, PPM1E, PPM1K, PPP1R15A, PPP1R16A, PPP1R1C, PPP1R3B, PPP1R3F, PRADC1, PRDM16, PRG4, PRIMA1, PRKAG2, PRKCE, PRKCH, PRKG2, PROC, PRODH, PRODH2, PRPH, PRR15, PRR15L, PRR22, PRR5, PRSS12, PRTG, PSAT1, PSG4, PSMD3, PTAFR, PTCH2, PTGER4, PTGES3L, PTK6, PTMS, PTOV1, PTPN12, PTPN2, PTPRCAP, PTPRD, PTPRE, PTPRH, PTPRN2, PTPRO, PTX3, PUS10, PXDN, PYROXD1, QPRT, RAB26, RAB39B, RAB40B, RAB43, RABEP2, RABL6, RAD54L, RAD9A, RADIL, RAET1E, RAG1, RAI14, RAP1GAP, RAP1GAP2, RASD1, RASD2, RASGRF2, RASGRP1, RASGRP2, RASL11A, RASSF5, RASSF7, RAVER1, RBKS, RBM14, RBM42, RBM43, RBMS3, RBP7, RDH14, RDH5, RECQL4, REEP1, RELB, RELL2, REPS2, RERG, RET, RFC3, RFC5, RFESD, RFX3, RGS14, RGS17, RGS9, RHBDL2, RHBDL3, RHCG, RHOV, RHPN1, RIBC2, RIMBP3, RIMS2, RIOK3, RNASEH2C, RND3, RNF125, RNF182, RNF26, RNF43, RNFT2, RNPS1, RORA, ROS1, RPL22L1, RPS10, RPS19BP1, RPS6KA2, RPUSD1, RRAGC, RRAGD, RRM2, RRS1, RSL24D1, RSPH9, RTEL1, RTN4RL1, RUNX2, S100A4, S1PR3, SAA1, SAA2, SAC3D1, SACK1D, SACS, SAFB2, SALL1, SALL4, SAMD11, SAMD15, SAMD4A, SAMD9L, SAPCD2, SAT1, SCAND1, SCARA3, SCARA5, SCG5, SCN4A, SCO2, SDC4, SDF2L1, SDR16C5, SEL1L3, SELENBP1, SEMA4G, SEMA6B, SEMA7A, SENP7, SENP8, SEPSECS, SERPINA3, SERPINA6, SERPINB3, SERPINB4, SERPINB7, SERPINB8, SERPINE1, SERPINE2, SERPINF1, SERTAD2, SESN2, SETDB2, SFRP4, SFXN2, SFXN5, SGK2, SH3BP1, SH3BP2, SH3KBP1, SHC2, SHMT1, SHPK, SIVA1, SLC12A2, SLC13A5, SLC15A2, SLC16A4, SLC16A6, SLC16A7, SLC16A9, SLC1A4, SLC22A15, SLC23A1, SLC24A4, SLC25A1, SLC25A10, SLC25A21, SLC25A27, SLC25A34, SLC25A35, SLC25A36, SLC25A37, SLC25A53, SLC26A1, SLC26A9, SLC27A3, SLC29A4, SLC2A3, SLC30A3, SLC33A2, SLC38A1, SLC38A12, SLC39A3, SLC43A1, SLC43A3, SLC44A5, SLC45A4, SLC4A7, SLC51B, SLC52A1, SLC5A10, SLC5A11, SLC5A5, SLC61A1, SLC6A15, SLC7A11, SLC7A7, SLC8A1, SLC9A9, SLFN5, SLX9, SMPD4, SMURF2, SNAI2, SNAP91, SNRNP25, SNRNP70, SNTB1, SNX16, SNX24, SOCS3, SOD2, SORCS2, SOX2, SOX9, SP9, SPAG4, SPAG5, SPATA6L, SPC24, SPC25, SPDEF, SPEF1, SPIB, SPINT1, SPIRE1, SPMAP2, SPMIP4, SPOCD1, SPR, SPRN, SPRYD4, SREBF1, SRGN, SRRT, SRSF12, SSNA1, SSPN, ST6GALNAC3, ST8SIA4, STARD8, STAT4, STC1, STC2, STK31, STK32A, STON1, STPG1, STX11, SUOX, SUPT3H, SURF6, SUV39H1, SWSAP1, SWT1, SYCE1L, SYCP2L, SYNGR3, SYNGR4, SYNM, SYP, SYT1, SYT12, SYT3, SYT6, SYT9, SYTL1, SYTL2, SYTL3, SYTL5, TACC3, TAF1D, TAF6L, TAFA5, TAOK2, TAS2R5, TBCD, TBL3, TBX2, TBX3, TBXAS1, TCEA1, TCF19, TCIRG1, TCP10L, TCP11L2, TECR, TELO2, TERT, TF, TFF1, TFPI, TGFA, TGM1, THAP6, THAP7, THEM6, THOC3, THOP1, THRA, TIAM1, TICRR, TIGD3, TIGD4, TIMELESS, TIMM9, TIMP3, TIPARP, TIPE3, TK1, TLR2, TLR9, TM4SF20, TM4SF4, TM6SF1, TM7SF2, TMEM121, TMEM140, TMEM154, TMEM156, TMEM158, TMEM160, TMEM163, TMEM167B, TMEM168, TMEM178A, TMEM201, TMEM238, TMEM253, TMEM37, TMEM53, TMEM67, TMEM74B, TMEM87B, TMEM97, TMOD1, TMOD2, TMT1B, TMX3, TNFAIP3, TNFAIP6, TNFAIP8, TNFRSF10B, TNFRSF1B, TNFRSF9, TNFSF15, TNIP3, TNS1, TOB1, TOE1, TOMM40, TONSL, TOX, TP53TG3D, TPGS1, TPPP3, TPRG1, TRABD2B, TRAF1, TRAPPC14, TRAPPC5, TRAPPC6B, TREM1, TREX1, TREX2, TRIB3, TRIM2, TRIM26, TRIM36, TRIQK, TRMT2A, TRMT61A, TROAP, TRPC1, TRPV3, TSC22D3, TSEN54, TSNAXIP1, TSPAN12, TSPAN2, TSPAN31, TST, TTBK2, TTC39B, TTC4, TUBA1B, TUBA4A, TUBA8, TUBB3, TUBB4A, TUBB4B, TUBE1, TUBG1, TUFT1, TXNDC5, TXNIP, U2AF2, UACA, UBE2S, UBE2T, UBXN11, UCP2, UCP3, UFSP1, UGCG, UGT1A6, UGT8, UHRF1, ULBP1, ULBP2, UNC5A, UNC5B, UNC93B1, UPK3B, UQCC5, USH1C, USP44, USP53, VAMP1, VASH2, VAV1, VAV3, VAX2, VDR, VEGFA, VIL1, VLDLR, VNN1, VPS13C, VPS18, VRK2, VSTM1, VTN, VWA1, VWDE, WDR62, WDR81, WDR86, WDR90, WFS1, WIPF3, WNK2, WRAP53, XDH, XKR9, XPOT, XRCC3, YARS1, YPEL1, YPEL5, ZBED2, ZBTB45, ZC3H12C, ZC3H6, ZCCHC7, ZDBF2, ZDHHC12, ZEB2, ZFAND1, ZFP28, ZFP36L2, ZFP82, ZFP90, ZKSCAN1, ZMAT1, ZMYM5, ZMYND12, ZNF14, ZNF146, ZNF185, ZNF197, ZNF219, ZNF25, ZNF277, ZNF280C, ZNF311, ZNF341, ZNF385C, ZNF404, ZNF414, ZNF426, ZNF444, ZNF449, ZNF469, ZNF488, ZNF525, ZNF558, ZNF572, ZNF574, ZNF576, ZNF585A, ZNF616, ZNF628, ZNF668, ZNF674, ZNF697, ZNF699, ZNF703, ZNF711, ZNF717, ZNF771, ZNF787, ZNF789, ZNF805, ZNF836, ZNF837, ZNHIT2, ZWINT
